Gene lists read by software from the paper's tables and supplementary files (Rummagene). Names were converted to human gene symbols, whatever the organism studied; row order is not kept.

Genes (19): RAB10, SLC7A11, LIAS, KAT2A, TSG101, ACSL4, ATP7B, CD9, DLAT, VDAC1, GAPDH, POLD1, USP11, SLC31A1, HSPA1A, FDX1, RAB1B, NDUFB8, GPX4
Column: v1.xml-Table_2-Primary_Secondary_antibody

Paper: PMC13540460
